Paper: PMC4000050
Source: Rummagene, which extracts columns of genes from supplementary tables. Genes are given as human symbols even where the study used another organism, and not in the table's order.

Column: 1471-2407-14-213-S5.xlsx-Hoja3-Unnamed_9
Caption: to 19 unique genes where found differentially methylated in comparison with NB (Additional file **5**)  Additional file 5: Table S3List of hypermethylated genes in benign PXA cases  Click here for file
Genes (19): CALCA, CD9, DHCR24, ERG, GFI1, HOXA11, HOXA9, IGFBP1, IRAK3, KRAS, MAP3K1, PDX1, RAD50, RARA, RARRES1, SNCG, SOX17, TAL1, TNFRSF10D

Column: 1471-2407-14-213-S4.xlsx-Hoja1-Unnamed_7
Caption: (NB) as a reference. By comparing normal brain and malignant PXA cases, we identified 1**4**  Additional file 4: Table S2List of hypermethylated genes in the anaplastic PXA cases  Click here for file
Genes (114): ABCG2, ACVR1C, AHR, ASCL2, ATP10A, BDNF, CASP6, CAV2, CCNA1, CCND2, CD81, CD9, CDH3, CDK10, CEBPA, CFTR, COL18A1, COL1A2, CRIP1, CTNNB1, CTSL, DDIT3, DES, DHCR24, DIO3, DSC2, E2F5, EIF2AK2, ELK3, ELL, EPHA1, EPHB6, ERBB3, ERG, ESR2, ETS2, EYA4, FAS, FES, FGFR2, FLT1, FLT4, FRZB, FZD9, GFI1, GLI3, GNMT, GRB10, HCK, HFE, HHIP, HIC2, HOXA11, HOXA5, HOXA9, HS3ST2, ICA1, IGF2, IGF2R, IGFBP1, IGFBP2, IL17RB, IMPACT, IRAK3, IRF5, ISL1, ITGB4, ITPR2, KCNK4, KIT, LOX, LYN, MAP3K1, MECOM, MEST, MLH3, MMP14, MOS, MT1A, MYBL2, MYCL, MYOD1, NOTCH3, NRG1, NUCLEOLIN, PAX6, PDX1, PENK, PGF, PYCARD, RAB32, RAD50, RARRES1, RASSF1, RBP1, RIPK4, SCGB3A1, SFRP1, ST6GAL1, TAL1, TERT, TES, TFAP2C, TGFB2, THBS1, TIMP3, TJP1, TNFRSF10A, TNFRSF10D, TNFRSF1B, WT1, ZMYND10, ZNF215, ZP3
